Paper: PMC10798968
Gene lists read by software from the paper's tables and supplementary files (Rummagene). Names were converted to human gene symbols, whatever the organism studied; row order is not kept.

Column: 42003_2024_5796_MOESM5_ESM.xlsx-Figure_2b-Figure_2b_The_differentially_expressed_genes_DEGs_in_the_3_-SL-treated_hBMSCs
Genes (308): A2M, ACSM5, ACTC1, ADAM33, ADGRG1, ADHFE1, ADORA1, AGT, ALOX15B, ANGPTL1, ANKRD65, ANLN, ANXA8, ANXA8L1, APLN, APOL4, ARL4C, ARPC4-TTLL3, ARRDC3, ART3, ARVCF, ASB5, ASMTL, ASPN, ATF3, AURKB, B3GALT4, B3GNT8, BIRC5, BLM, BRICD5, BUB1, C11orf52, C11orf96, C1QTNF2, C5AR1, CALB2, CAMK4, CAND2, CARD11, CARD16, CATSPERE, CCDC163, CCDC169, CCDC190, CCDC85B, CCNF, CD24, CDC25A, CDH8, CDKN1C, CEBPD, CENPA, CENPE, CENPF, CFD, CFI, CGB5, CGB8, CHD7, CHRDL1, CIART, CILP2, CKAP2L, CNR1, COL11A2, COL14A1, COL21A1, COLQ, COMP, COMTD1, CORO6, CPA4, CSGALNACT1, CYP1B1, DAW1, DDO, DEPP1, DERPC, DES, DHRS9, DMC1, DNER, DPT, EAF2, EDNRB, EFNA1, EFNB3, EGR1, EPGN, EPHB6, ESM1, ETNK2, FABP3, FAM107A, FAM229A, FAM43A, FANCD2, FBXL22, FCRLA, FGF7, FGFR2, FIBCD1, FOS, FOSB, FOXQ1, FRRS1L, FSCN2, FST, FZD5, GABBR2, GCA, GPER1, GPR17, GPR21, GSTM5, GTSE1, GUCY1A2, HAAO, HAS3, HES6, HEY1, HEYL, HJURP, HSPB7, HSPE1-MOB4, ID4, IDNK, IFITM10, IGF1, IGFBP5, IGFBPL1, IL7R, INHBB, INSC, IRAG1, ITGA2, ITGB8, IZUMO4, KCNQ3, KIF14, KIF18B, KIF20A, KIF4A, KIT, KLF17, KLF4, KNL1, KRT23, KRT81, LAMC2, LBX2, LCNL1, LDB3, LINGO1, LIPC, LOC107984449, LOC112694756, LOC114841035, LRATD1, LRFN1, LRRC17, LRRC37A3, LVRN, MAGIX, MAN1C1, MATN2, MCF2, MEST, MGAM, MKI67, MMP12, MMP3, MMP7, MRAP2, MROH8, MSANTD3-TMEFF1, MT-ATP6, MT-ATP8, MT-CO1, MT-CO2, MT-CO3, MT-CYB, MT-ND1, MT-ND2, MT-ND3, MT-ND4, MT-ND4L, MT-ND5, MT-ND6, MYCBPAP, MYF6, MYH11, MYO15B, MYO7B, MYOCD, NCAPH, NDC80, NEFM, NEIL1, NEK10, NEK2, NFATC2, NHSL2, NICOL1, NOG, NPIPA8, NPTX1, NR3C2, NR4A1, NR4A2, NRG1, NTRK2, OSBP2, OVCH2, PALM, PCDH1, PCDHA7, PDZD7, PF4V1, PIGY, PIK3AP1, PKDREJ, PLCB2, PMF1-BGLAP, POC1B-GALNT4, PPP1R14A, PRCD, PRELP, PRRT1, PRSS35, RAD54L, RAMP1, RARRES1, RARRES2, RASGRP2, RASL11A, RASL11B, RASSF2, RBM14-RBM4, RBP4, RCAN2, RELN, RETREG1, RGCC, RNF122, RPS10-NUDT3, RPS6KL1, RRM2, RSPO1, RTN4RL1, RTP4, S1PR3, SAA2, SAMD11, SCARA5, SCARF1, SCART1, SECTM1, SEMA4A, SEMA6D, SEPTIN4, SERPINA9, SETBP1, SFRP2, SFRP4, SGO1, SGO2, SIPA1L2, SLC16A14, SLC4A5, SLC7A2, SLC7A8, SNURF, SORBS1, SPATA9, SPRY3, STMN2, STRA6, SULT1A3, SULT1A4, SYT16, TCF21, TFRC, TICRR, TIPARP, TLCD4, TLR6, TMEM178A, TMEM35A, TNXB, TOP2A, TPD52L1, TRNP1, TSPAN11, TSPAN15, TTC34, TTK, UNC13A, UPK1B, USP2, VN1R1, WFDC1, XKR6, ZGLP1, ZMAT1, ZNF442, ZNF837
